Paper: PMC11841332
Source: Rummagene, which extracts columns of genes from supplementary tables. Genes are given as human symbols even where the study used another organism, and not in the table's order.

Column: 12964_2025_2096_MOESM1_ESM.xlsx-indirect_vs_control_up-Unnamed_0
Genes (42): AGL, PLSCR4, C3, SCLY, PTGR1, ATP11B, ARHGAP33, NOTCH3, A2M, FLNA, MVP, PRRC2B, APOB, STAT1, SDCBP, AKR1C3, ENTPD1, AFP, NDRG4, FTH1, NOS3, SLC44A1, ZNF22, GC, SERPINF1, ITIH2, AHSG, F2, SYNPO, ITIH4, FTL, ATP1A1, SQSTM1, CD63, PCK2, KCTD12, CCDC88A, C4A, TCIRG1, POSTN, PC, F5

Column: 12964_2025_2096_MOESM1_ESM.xlsx-indirect_vs_control_down-Unnamed_0
Genes (17): TYMS, TINAGL1, GNG12, PRSS23, FN1, NID1, PLAUR, CD109, RPL7, HHIP, HTRA1, PPAT, ACTBL2, LXN, CCN1, LAMA4, SERPINE1

Column: 12964_2025_2096_MOESM2_ESM.xlsx-direcr_vs_control_up-Unnamed_0
Genes (6): SRSF2, TXNDC5, SERPINB9, DDX21, GPX1, KPNA2

Column: 12964_2025_2096_MOESM2_ESM.xlsx-direct_vs_control_down-Unnamed_0
Genes (11): CCN1, ALCAM, FBLN1, MXRA8, VASN, HMOX1, PIP4P1, HTRA1, HSPB7, MGST3, CD109

Column: 12964_2025_2096_MOESM3_ESM.xlsx-direct_vs_control_up-Unnamed_0
Genes (779): LRATD2, IL33R, TSPAN9, CFAP54, PDE1B, IL32, FLT1, KCNC3, TACSTD2, CAMK4, ZNF853, ENTPD1, HID1, F2RL1, COL4A5, L3MBTL3, H2AZ1, GRK5, TNFSF15, ASGR1, IL15RA, CACNG6, SIRPB2, FSD1, SHANK3, C2orf72, CACNA1H, PFKFB4, MOV10L1, DIPK1B, DRAXIN, G0S2, FILIP1L, HECW2, C17orf58, ST8SIA2, ICAM2, PABPC1L, HSPA12B, ISYNA1, ADAMTS12, PLD1, GFOD1, SDC2, RGL3, EIF4EBP1, HS6ST2, SLC2A1, ITGA8, JUP, PGF, ANK1, ANO7, RHD, MYZAP, DTX4, PREX2, REEP4, DPYSL4, NETO2, RAPGEF4, EFNA1, UACA, ZNF692, KMT5C, FAM107B, GOLGA6L9, CORO1A, FOS, GJA5, SLCO4A1, F11R, RAB3D, PDE3A, VLDLR, ADAMTS10, NOTCH3, SUSD2, PPFIA4, KIF21B, WDR97, KCNN4, MYRIP, ALDH1A1, MMP28, PLAT, CRACDL, MYO7A, HYAL2, EFNA3, GNB3, PROX1, APOLD1, CARD11, IL7R, TRPA1, CLMB, GRB14, DLL4, JAG2, KCTD15, SLC6A1, ADAMTS15, SPHK1, MYO5C, ICA1, GATA3, NRGN, ENO2, HOXD4, MGP, DENND11, GJA4, SINHCAF, MTFP1, NXPH4, TIE1, ELMO1, NT5DC2, CRACD, TFPI, CERS1, KLHL4, CCL26, MICALL2, BCAM, PRKX, TMC7, DIO2, SLC29A1, ADAM23, PIM3, MECOM, GLDC, KCNN3, TCF4, CRHBP, SULT1E1, PPFIA3, ADGRF5, ANKRD1, PDGFB, CBS, PAG1, NOS3, PNP, COL1A1, PILRB, PCDH12, B4GALNT4, TM6SF1, AIF1L, ANXA2R, IL4I1, NR5A2, CYYR1, RASIP1, ITGA2, ZBTB18, LTBP1, PTGS1, CAVIN4, DYSF, KRTCAP2, ZNF467, CLK2, SPTBN5, STMN3, SLC16A12, CCDC88C, TRIB3, ERG, SEMA6C, BCAT1, MATCAP1, TTYH1, P2RY1, MCTP1, FRMD4B, PDLIM3, FREM3, IL4R, MRTFB, PLOD2, PODXL, MGAM, ARHGDIB, QRICH2, GIPC2, RHOJ, HOXB7, CNGA3, VASH1, THSD7A, CACNG8, TNFSF10, LAMB1, DACH1, NGF, COL13A1, TIPE1, VEPH1, PCDH10, FMNL3, SYTL4, PCDH17, ANKRD37, CCDC188, CMIP, CHST6, ATAD3B, TSPAN2, TAMALIN, ENTPD2, CCND2, CABLES1, CSF2RB, DUSP8, JAG1, ALPK3, TPD52, HSPG2, GTPBP2, SCN5A, ITGA5, PRAG1, PLPPR4, SH2D3C, TMEM184A, SHROOM4, ARHGAP28, TMEM132A, MTUS1, FUOM, IVNS1ABP, DMTN, IGFBP3, MARCKSL1, FABP5, ATP2B3, CD274, CXCR4, TPPP, RIPK4, SLC19A1, ALPL, SLIT2, SHE, MFNG, WNT9A, ITGB3, TGFB1, SCGB3A2, FCRLB, HIF3A, LRRC8C, TET3, CDC45, CABP1, SPINT1, NPR1, CLEC14A, RPS6KA5, BGN, MPZL3, MTG1, IQGAP2, SPTBN2, NES, TNFRSF11A, PRKCH, CLDN5, NOTCH4, NTN4, COL5A1, LRRC75A, ANO1, ASRGL1, NIBAN1, MYBL2, NFE2L3, PKNOX2, GPR162, ALDH1A2, SNCAIP, PRXL2A, CELSR1, RASGRP3, ZFP92, TOX2, CBX2, FGFR3, GPC2, LOXL2, CCNJL, SLC30A3, LDB2, PKD1L1, PHGDH, ACKR4, SPARCL1, NFIB, FLT4, KLHL6, NOTCH1, ACVRL1, RAMP2, TOR4A, TEK, ZNF792, WSCD1, PSAT1, PPP1R9A, CPA3, SULT1B1, LLGL2, TMEM51, RASSF2, SERPINA12, KIAA1755, SPAAR, SEPTIN5, THBD, SCARF1, GATA2, PIP5KL1, TMEM88, SEZ6L2, DRC10, SLC7A5, ECE1, GDF7, SLC44A5, DOCK6, FCRLA, TSPAN12, PPP1R13B, DEPDC1B, CNTNAP3, LYVE1, ESAM, C1QTNF6, CHST1, CALCRL, C21orf58, CD93, COL4A1, CTXN1, YPEL2, EBF4, EXOC3L1, RHEBL1, GASK1B, RNF122, PIK3C2B, BRICD5, ADAMTS6, FAM78A, SYNGR2, ETV4, CHD7, CLDN7, SEMA6B, BTBD19, MNMIP1, PLEKHG1, SPNS2, RBP1, ADAMTS14, WDFY4, WARS1, NDRG4, FLI1, SPAG4, TBC1D3, CADM3, PDE2A, SNCA, TM4SF18, LRP4, GABBR1, P4HA2, C1orf226, EFNA4, MALL, CDCA7, EFR3B, HTR1B, SOX4, GDF15, NRCAM, MCAM, AURKB, SLC17A9, NRK, EXOC6, RAPGEFL1, CHRNA1, PTGDR, MT1F, CA8, PTPRE, TBX1, MAP2, SLC38A5, IRF6, MPZL2, ABI3, NARF, PDK1, KLHL17, SEMA3G, CRTAC1, MMP11, ELAPOR2, GIMAP4, DOCK8, COL4A2, RHPN1, NOX4, S1PR3, RASGRP2, HOXA4, SNCG, VWF, COL27A1, P3H1, TET1, ENTREP1, ADAM19, ADCY4, GIPC3, PKP1, TMC6, GUCY1A1, NREP, CHTF18, REM1, KDR, C3orf80, PSPH, HES4, PRR5L, CORO7, TXNDC5, ST8SIA6, RGS5, LAMA4, AGER, CDH5, HES1, STAB1, SULT1C4, ARHGEF16, RNF128, GABBR2, SH3TC1, C1orf115, LONRF3, NBEAL2, HHIP, FABP4, AFAP1L2, TNFRSF25, CYP1A1, ACE, FERMT3, RNF152, MGAT4A, TINAGL1, GAL, MYOCD, PRSS35, MS4A6A, GCOM1, CCL23, HOXD9, EXOC3L2, S1PR5, ANXA3, ITGA1, HDAC10, PPP1R14C, PAPPA2, GDF3, C5orf46, MMP1, CXCL2, SGIP1, CSGALNACT1, KLRG1, DOCK4, MEX3A, SLC6A17, CFAP96, DCSTAMP, AQP1, SRRM3, DOK3, CAVIN2, FAM124B, ARFGEF3, PCDH1, SLC29A4, COXFA4L2, SERPINB9, SEMA6D, GRAMD1C, CHAC1, RBM38, EMCN, IL21R, MYO15B, ALDH2, NOL4L, EGFL7, ABCG1, GDPD3, KANK3, SLC7A11, FOSB, MFAP2, ESM1, CTSC, MMRN1, CCDC85A, MMRN2, CXCL11, COL5A3, TLE2, HHEX, DNAH8, RAC3, HES2, GOLGA8A, NHSL2, PRR29, ST6GALNAC3, LRRC17, PRTG, ABLIM1, SLAIN1, ZNF711, MMP10, SELL, CDH2, PROCR, TRIM46, KCNJ2, TSPAN13, ENC1, ANKZF1, MYCT1, FOXS1, FAM171A2, LRRC70, CDH15, SLFNL1, ARG2, PLVAP, EPB41L3, MAL2, NR2F2, ABCA1, IGF2BP1, GRIK5, LDLRAD2, BACH2, ITGA6, TCIM, KCNE4, HTRA3, CASP10, PKIA, TFEB, KCNMB4, PRSS53, CYFIP2, LYL1, KIT, EDN1, ITPKB, EDNRA, IL33, FILIP1, GUCY1A2, FAM174B, PCSK1, DCHS1, CADM4, SYT7, SOX13, GRB10, CDH24, PTPRF, CCDC184, ITGA3, CTH, RBPMS2, TPPP3, DHH, BCL6B, PYCR1, CLEC1A, OLFM2, MERTK, TMCC3, ZFPM2, PALMD, S1PR1, PRICKLE1, ADGRG6, GPR143, TNFSF4, NNAT, PECAM1, N4BP3, LMO2, LAMA5, INPP5D, IER3, SHC2, GPR4, SLC6A9, ACSM3, KRT8, SHISA3, FRMD3, CRIP2, SOX18, NPIPB11, TSPAN7, NFATC2, RARB, LYPD1, GPRC5B, HOXB5, TDRD10, MAML3, B3GNT5, PALD1, TMEM273, EME1, CREB3L1, RALGDS, GPR146, WDR90, RSKR, BMX, CPXM1, PFKFB3, PTPRB, ELMO3, TFEC, LENG8, NOVA2, PLPP4, PODXL2, USHBP1, BMF, TGM2, PFKP, LCAT, AMIGO2, ADGRG1, DACT1, TBC1D30, CEACAM1, FAM193B, MN1, CD200, NRARP, GSDMB, PCK2, PGGHG, ARHGAP27, CD34, GNG11, ROBO4, ARAP3, HOXD1, CXADR, PLXDC1, TNFRSF10C, EPOR, P4HA1, WFDC1, HEY2, KIF18B, KRT7, TROAP, SLCO2A1, GBGT1, DBNDD1, KCNAB3, LAPTM5, TFPI2, EBLN2, ABCA3, GPR173, KCNG1, TMEM217, ADAMTS4, RNASE1, LINGO1, RAB3C, RMI2, FGD5, AGPAT5, KRT80, EPHB4, GPT2, C20orf204, ARHGEF15, SAMSN1, STXBP2, IGF2BP3, POPDC2, KSR1, ADM5, CPNE2, ERMN, FOXK1, SCN3B, MAMDC4, TSPAN15, LCP1, JADE3, MAP3K1, PLEKHG2, P4HA3, TNFRSF21, GAB3, LIMD2, LIPG, INHBA, SAPCD2, CLU, HOXB6, ITGB4, HEYL, CYRIA, ANGPT2, TMEM121, MDFI, RAPGEF5, PDE10A, SOX7, ADM2, PELI1, ATG9B, ANO2, ADGRL4, FGFR4, ENPEP, SLC45A3, CCNF, ZBTB46, ERC2, KRT18, COL18A1, HOXB3, MTHFD2, TNIK, MMP16, FGF16, WSB1, LGALS9, IGSF3, RALA, MLIP, BIRC5, CGNL1, HEY1, IL1B, LMNB1, EPHB2, TCAF2, RAB15

Column: 12964_2025_2096_MOESM3_ESM.xlsx-direct_vs_control_down-Unnamed_0
Genes (628): SLA, PPP4R4, CYP27A1, C1orf198, PPL, LOXL4, STON2, PARM1, MR1, KIAA1217, CSRNP1, KCNH1, USP53, SAMHD1, LAMA3, ANK3, GCNT1, MATN3, SERP2, DLX3, VSNL1, MAOA, SYNC, RASL11A, IL17RE, F8, MMP7, CEBPD, GCHFR, MALT1, ANGPTL2, APOL2, ADH1B, BANK1, TNFRSF11B, EGFR, PTGIS, PDPN, LMO3, ABAT, GYPC, FZD2, ABCA7, TMEM150C, ASB2, THBS2, ZBTB7C, P2RX6, PARP15, TBX3, PLA2G5, SCN2A, SRGAP3, ZC3H12A, LAIR1, C1orf21, AVPI1, SLC2A5, MYLK, CEBPA, SCN3A, TEX2, PER3, LRRN3, EBF2, RAB27B, SLC9A9, STRADB, CTSK, CYP4X1, ZFP36L2, SLC1A3, THRB, RGN, KCNMA1, GPHRA, CDKL2, KLF15, DCDC1, SPATA6, ARRDC2, CAPG, FRMPD4, SEPTIN3, SHANK2, FMO4, MTSS1, AOX1, CRISPLD1, EPHX2, HSPB7, MYO16, ALDH4A1, TXNIP, FHIP1A, PPP1R1C, TWIST2, DPEP1, PNPLA3, DPP4, CNTNAP2, PLCE1, PCSK5, SMIM43, TOB1, CMYA5, CITED2, PALLD, AGTR1, ARHGEF35, MYPN, MT1X, TMT1B, SHISA9, ANGPT1, INPP4B, RAPH1, CD14, SLPI, KANK2, SNED1, PTPRU, IL16, SERPINB2, FAM149A, TLR3, MFAP4, BEND6, BATF, GRIA1, DUSP10, FMN1, TMEM130, IRS2, GPD2, FIBIN, EPGN, PARD3B, ESYT3, HSBP1L1, GPR68, SCNN1A, NDP, FGF5, NOTCH2NLC, GFRA1, DKK1, GMNC, EGR2, NAV3, CYP39A1, NTNG2, NCAM2, ATP1B1, PCDHA4, SCUBE1, BRINP1, RSPO1, ENTPD3, CFH, FLRT3, TRIM67, ACSM5, NPR3, ADRA2C, HS3ST3B1, TMT1A, RIPOR2, CLMP, ECM2, GDF5, C1GALT1, CD302, ALDH3A2, CHL1, ATP2B1, SELENOP, ACACB, PTPN22, POPDC3, GPC4, TCEAL4, NPY2R, SOX9, NLGN4X, MRGPRE, LRRN4CL, B3GALT4, COL11A1, CYP11A1, REV3L, SLC38A4, CIDEC, ADAMTS19, SDC4, TUBA4A, C1R, GLUL, SPTLC3, TXNRD1, OSBPL5, KCNAB2, TEF, SAA1, CIMAP3, TMEM132B, SLC7A14, KIAA0513, GDNF, ACTC1, MMD, SELENBP1, ICAM1, NOTUM, RNF227, FTL, LPAR1, PODN, PDE5A, FBLN1, KIF26B, GLI3, CDCP1, KCNK15, GALNT12, TNFRSF19, FOXN3, FZD5, ANKEF1, RASGEF1B, LEP, ADCY2, ABCA13, NQO1, NIPAL2, PLEKHA5, EVI2B, HERC6, ARNT2, COL28A1, SCARA5, PDE1A, TMEM158, CNTN3, TCF7, ARHGAP32, MRGPRF, PLPP3, INSIG1, TWIST1, CLEC3B, BHMT2, TMEM229B, CRYBG1, MFSD2A, ZNF883, PARD6B, EIF4EBP3, PTGFR, CLCNKB, CYP7B1, TENT5B, IRX5, KAZALD1, PLCB4, CD24, EYA4, PPFIA2, SMOC2, SESN3, TM4SF20, ASB5, NTNG1, APOB, EMP2, MAB21L2, PRLR, LSAMP, RGS20, MAMDC2, ACSL5, C1RL, APOL1, TACR1, RTP4, SLC48A1, AFF2, CD36, NLGN1, KCND3, SH3RF2, TNXB, ABCC3, FST, SLC16A6, IGSF10, TNFAIP8, INMT, SLC26A9, PNMA8B, SORBS1, TXLNB, PID1, GPD1L, TIAM2, SNX10, FOXQ1, LRRC4, IER5, PDGFD, RETREG1, ASAP3, PIK3R1, PRRG4, CYP1B1, SIGLEC15, SLC2A9, IFITM10, NEGR1, TSPAN8, ASPA, GLIS2, SHISAL1, WASF3, XG, ANKRD35, LMO7, TGFBR3, CCDC170, CYB5A, BRIX1, TGFBR1, TIPARP, TMEM255A, PLEKHA4, PRKN, LYPD6B, LIF, CDH4, NUDT11, HECW1, ANKFN1, REPS2, TRIM2, IGF2, DSG3, DLG2, PLEC, ITGB2, CADM1, FHOD3, ATP1A2, ISM1, CCDC158, C11orf87, CLDN23, ARMH1, TENM4, BHLHE41, CIITA, GLT8D2, SLC2A12, GLRB, MAOB, ABCD2, CASP1, NR4A1, EPB41L1, MAN1C1, CSRNP3, ROS1, VDR, SYNDIG1, LOXL1, SOX5, IL7, ATP2A3, IPCEF1, ZC3H12D, COL8A2, FTCDNL1, RAP2A, PODNL1, MMP15, EBF3, CYBRD1, CREG1, TNFSF13B, SLC7A8, ETV7, SYNPO2, ZMYND12, ABCB4, LACC1, CTSS, ADAMTS1, EVI2A, CKB, KY, LRRTM2, SLC19A3, SNX18, CCND1, AREG, ANKRD65, EPHX1, HMOX1, TPD52L1, PHYHD1, OMD, ASPN, ITPR1, NOG, PRDM16, GREM2, CP, NXPH3, KYNU, TAFA5, NCAM1, CACNA1G, ALCAM, ACSF2, SEMA3C, ZNF219, MMP24, ANGPTL1, TTC39C, CDK14, PRUNE2, KCNK2, NEK6, NXNL2, SH3D19, SLC44A3, FAXDC2, LRRC2, TMCO4, CEMIP, CFD, EFHC2, SECTM1, RAET1E, KCNB1, SLC19A2, ABCB5, SLC15A3, SERPING1, NET1, FOXO3, STEAP4, VIT, DENND2B, RIMS4, CCN5, CCDC69, APOD, ANKRD29, MCTP2, MKX, IRAG1, PRR33, FKBP5, KLF5, PPARGC1A, ITGB8, CNKSR3, FOSL1, TENM2, HSD3B7, PLAAT4, EPHB6, AUTS2, CHRDL1, TRMT9B, PNLIPRP3, ST3GAL5, TP53I11, OSR2, DENND2C, PDGFC, TPST1, TMEM38B, PDE1C, GAS6, SCN1A, CORO6, OLFML3, FTH1, ENAH, LIPC, CACNB2, PITPNM3, BAMBI, TLCD2, DAPK2, TANC2, PTK2B, MPPED2, PERP, DPYD, PKD1L2, CDC42EP3, DPT, ANGPTL5, JAM2, ADORA1, FGF7, CNTN1, ASS1, RBM47, ABHD4, TSPOAP1, ALOX15B, SERTAD2, ITIH3, H1-2, HAS1, STEAP3, FAM20A, TSPAN11, NINJ2, VCAM1, IL22RA1, STMN2, EREG, ABCC4, COL12A1, SAMD5, EGR3, SDR42E1, ACSL1, ABCA8, TPRG1, EPDR1, LRRK2, BICC1, MCOLN2, CPN2, RYBP, XIRP1, STEAP2, GPR39, HAPLN1, UNC5C, PTX3, IFI44L, MAGI2, INA, MITF, NFIX, GCNT3, ZDHHC15, RUNX2, LRRC61, SPON1, C1QTNF7, CLCA2, CSDC2, RORB, CACNA1C, H4C8, RARRES2, LGALS3, GALNT15, ROR2, SOD2, TNFSF9, FGFR2, DDO, RILP, CTSD, HNMT, PSMB9, ADAMTSL3, C1S, PIEZO2, RGMA, DCN, NT5C2, EYA1, GPX3, CCN3, LGI4, ENPP5, CPED1, GALNT3, EDNRB, FLG, MME, PLXNA4, FPR1, GYG2, DENND2D, EEPD1, SVEP1, RCBTB2, CACHD1, DMGDH, SLC14A1, IMPA2, TRABD2B, CPNE7, PDGFRA, ZNF106, ACTR3C, CTSO, NKD1, ACP7, LYNX1, DUSP2, QPCT, HS3ST2, VASN, FRZB, EYA2, PLIN4, OLFML1, ZFHX4, LRRN1, B3GALT1, DHRS3, PCDHB4, SERPINF1, NANOS1, COMP, ARL4C, SSPN

Column: 12964_2025_2096_MOESM4_ESM.xlsx-indirect_vs_control_up-Unnamed_0
Genes (296): COL25A1, CRYAB, ANGPTL4, THRB, PLA2G4A, SETD6, CD302, SEC31B, MYOM3, PIEZO2, FOS, ATP2B3, H4C9, SLC6A9, SLC5A3, MYLK4, SGIP1, SPEG, DNAH1, KLHL13, ADAMTS18, SORBS1, ITGB4, ZSWIM5, GDF5, CLU, CLDN15, SELL, TNFSF15, PCDH7, HGF, TSSK4, DNASE1, ANGPT1, GDF3, IL1R1, PLXNB3, ST8SIA2, SGCD, GPM6A, NKAIN2, ADAMTSL4, STAT1, SLCO2A1, NDRG4, CYP27C1, COL14A1, SLC38A2, TMEM38A, SLC12A8, RUNX1T1, SYNJ1, PLXDC2, DCBLD2, NUPR1, CFAP44, CHAC1, SULT1E1, KLF4, ENTREP1, ST6GALNAC1, MMRN1, OLFML2A, C7, ZNF439, SPON1, SLC9A9, SPTLC3, ART4, HIF3A, GPER1, ITGA11, TSPAN7, RAB3IL1, PDZRN3, PKHD1L1, CDH11, LRRC4C, NR4A2, SLC40A1, ABCA9, PLA1A, AKR1C3, H4C8, PLXNA4, NEB, AKR1C2, NPR1, HAS2, ADAMTS12, HSPA1A, ATP8A1, H2BC5, ZNF135, CAMK2D, L3MBTL1, MRAP2, LTC4S, HSF4, AAK1, RPS6KA5, VSTM4, BEST1, ST8SIA6, TACSTD2, GARIN1A, SSTR1, LIMS2, EFNA5, UAP1L1, FOXS1, FAT1, INHBA, ANKRD37, COL23A1, ID2, TTC21A, CC2D2B, SDC2, IRF6, NTN4, C2CD4A, PKNOX2, BTK, GPR17, LAMB3, EPHB6, MOBP, KCNT2, OSBPL6, SYNPO, BMPER, CCDC200, CCDC85A, VPS13C, SAMD12, COL7A1, TAGLN, CD36, CRISPLD1, PRR15, SELP, HTR2B, PTGR1, JAK3, DIXDC1, CYSLTR2, PTX3, NR2F2, ANOS1, SULF1, IQCN, ZDHHC23, ADGRG6, COL11A2, FLRT2, HECTD2, STEAP2, TLL1, CNTN3, H3C6, CEACAM19, FMOD, PNPLA7, FLVCR2, MS4A2, NCOA7, ACP5, ARHGAP20, NOS1, GDF6, IL18R1, FBN1, CEP126, C6orf132, GPNMB, MGP, CSF2RB, BTBD19, ACKR4, IFIT2, FGFR3, PLSCR4, GPX3, CYP1A1, CEBPD, STMN3, HSPA2, IRS2, PLPP3, LYST, TMEM120A, HTR1B, MS4A6A, ENTPD1, TIPARP, GXYLT2, CH25H, NRG1, GUCY1A1, ACKR3, ATOH8, MYO7B, TG, LIPG, CCDC68, CLEC3B, KCTD12, RELN, SMAD7, ABCC3, IL15, CDK5RAP3, PPP1R3C, CLIC2, GDF7, TTYH1, SEPTIN4, GSDMB, CAMK4, KIFC2, RHOU, IL1RAPL1, SLC30A3, GABRE, ARID5B, CLCN5, SEMA5A, CCDC3, TMTC1, OMG, SMAD6, SMAD9, FOSB, ARRDC4, SLC38A4, SLC23A3, FBLN2, EDNRA, GALNT3, PFKFB2, ADM2, DPEP2, BAMBI, GSTM2, MATN2, GPAT3, UNC5C, FBLN5, ERCC6, STAT4, PTGS2, SVEP1, RTL5, SLC26A1, NFAT5, MAFB, DPY19L2, AFF1, PTGS1, SNAP91, ITGB8, KCNIP2, DDX60L, MN1, HMCN1, PAPPA, EYS, ALDH1A1, H2AC6, MAL2, SERPINE2, TBC1D2, EGFL8, RAB3C, FAM167B, CYP1B1, FREM3, ALDH3B1, ID1, VASN, CPQ, H2BC21, H2BC12, SOCS3, MCTP1, GLIS3, ATG9B, AKR1C1, CAMK1D, TFPI, FAT3, HPSE, UBE2QL1, CRHBP, AQP3

Column: 12964_2025_2096_MOESM4_ESM.xlsx-indirect_vs_control_down-Unnamed_0
Genes (282): HPDL, PPFIA3, CCND1, MPP4, CD55, SULF2, IGFBP6, NOTCH4, NES, KIF19, MFSD2A, TENT5A, BIRC5, KRT15, CETP, CD200, SH3BP5, IGF2, F3, ESM1, APLN, GPR3, GRK5, DIPK2B, FMN1, LFNG, ITGA9, PITPNM1, BCL6B, ARHGAP18, KCNF1, GNG2, CLDN7, CDC14A, GMFG, SPRY4, TTYH2, CD40, CTNNBIP1, HIC1, ADGRL3, UBE2S, GYPC, EIF2B2, SMYD2, CHST1, SCN5A, SERPIND1, STK32B, PCDH19, COL12A1, CITED4, METRN, KLF13, ABTB3, RNF19A, TNFSF4, CORO2B, MMP10, LTB, TMSB15A, RGL1, MYLK, GPR4, UACA, ADM5, EBF1, F2RL3, LIPE, MYO1B, FGF16, PLK1, IGFBP5, CXCR4, PSRC1, PLEK2, CENPV, LXN, INO80C, RBM24, EFNB1, RASSF2, ETS2, SMIM10L2A, DEPTOR, CORO1A, AFAP1L1, SOX18, KIF26A, ETV4, SIPA1L2, VASH1, GUCY1A2, MLF1, LMTK3, IGFBP4, PTER, SMTN, UBE2J1, CAMK2B, MGST2, RP1L1, EHD3, EXOC3L1, STC1, TSPAN13, NLRP12, PTP4A3, PTPRU, ARHGAP25, UCP2, DAW1, CLIC5, ELOVL6, MTARC1, PIK3CG, VWA1, TNFRSF10C, MCM10, RASGRP3, MMP11, PNP, TDRKH, BCL2L11, IL27RA, TMEM178A, MMP15, RASD1, UNC5A, CREB3L1, TMC8, SMOX, NR5A2, NIBAN1, H2BC9, SP6, ACSS1, VAT1L, SAPCD2, ARHGEF26, NCKAP5, PGF, TNFRSF4, CXCL1, MAP3K7CL, VSIR, CREG2, PRND, RFX8, INHBB, CX3CL1, PLCL1, ADGRF5, PIMREG, CYTL1, TSPAN11, PRR5L, MTSS1, NOG, SELE, PTGIR, GPRIN3, KIAA0040, KCNAB1, ETV5, LRRC4, ADGRE5, EPHX4, FMNL1, ETS1, IL16, CDC20, NFATC2, PDE6G, RGS9, DLL4, LHX6, GAL, CCNA1, A2M, IL32, SLC12A5, DDIT4L, PLEKHG1, ACE, UNC5B, ITPKB, CMPK2, MEF2C, EPHA7, MCM5, SYK, TOX2, MT1E, MPZ, KIT, SULT1C4, CYFIP2, GPIHBP1, ITGA6, SPTA1, PCDH12, GPC4, C20orf204, ABCG1, PRDM1, CCL20, NRARP, CD34, SH2D4A, VSIG1, TMC1, APOL4, ETV1, TNR, IPMK, RCAN2, CHST7, ANTXR1, ADAMTS4, TMEM88, HOPX, ANGPT2, KAZALD1, MYOZ2, CD24, HES2, SMAD1, HMGB2, CHRNA1, FAM89A, TMEM156, BAALC, EPHB1, PDE2A, MYEOV, ADTRP, DLGAP1, GIPC3, MAP1S, CDC42EP3, HLX, HEY1, FERMT1, RGCC, NID2, N4BP3, PLAUR, PDE1C, C1orf54, PCSK9, DEPP1, UBALD2, LYVE1, TNFSF18, CMSS1, PON3, CEACAM21, CLDN5, LOC400499, PLA2G3, GNG7, RASSF4, DAPK2, HMCN2, PPP1R16B, MSR1, SELENOW, RCOR2, KDR, TCF15, PLAU, SLC16A9, FKBP1C, MYCN, PALD1, VAV3, ADAM19, HDDC2, CXCL3, HMGA1, PTTG1

Column: 12964_2025_2096_MOESM5_ESM.xlsx-direct_vs_control_up-Unnamed_0
Genes (1004): HEPH, LONRF3, ATP10A, ZNF662, CD302, RUNX2, GPR135, TENT5A, SLIT3, VDR, PIEZO2, VEGFA, GCNT4, STK38, SPP1, CD163, FN1, MAN1C1, SIX2, COL11A1, MC1R, DNAI4, PLCXD3, ZNF491, AAK1, UBN2, C2orf92, TMEM45A, ZFHX3, MGAM, TRIM66, DPEP2, FAM43B, ZKSCAN7, BAIAP2L1, CPXM2, PTGES, HSPA2, CACNA1C, TRIL, CCN5, PROX1, INTU, LHFPL6, PRRX2, STK36, B3GALT2, HEYL, DGKI, CC2D2B, CCL28, TBX2, DEPTOR, LEF1, GPR173, CKMT2, CYP1B1, COL1A1, PLXDC1, MAB21L1, NXPH4, S100A4, ANO1, HAS2, IFI44L, SYT14, SNTB2, IGF2, CDH15, GPC4, ZNF493, RNF212, XAF1, CHPF, ENDOD1, RASL10B, ASS1, ERMN, EGFR, DLX1, QRICH2, PPFIA4, TLN2, HIF3A, ID4, PPP1R14A, HEY2, LRRC4C, CD248, PTGER2, IGFBP5, NGF, ZNF429, CDH6, TFPI2, QPRT, THY1, GSTO2, KCNMA1, C3orf80, ZNF667, FBLN7, BRINP1, LHX4, MYOM3, NEBL, JADE2, JPH2, CFH, IRX3, SEMA7A, GAB3, LSAMP, TAGLN, MCF2L, ERRFI1, SLC38A2, FAM171B, TBC1D2, CACNA1A, TRPS1, BMPER, SYNJ1, GDF5, DEPDC7, KLHL3, KCNT2, TMEFF2, ART4, MXRA8, BRSK1, IGFBP6, ADGRA2, RAET1G, BHMT2, SGCD, GPER1, COPZ2, RAB7B, LTC4S, CD14, H2AC6, EPS8, CRISPLD2, DOCK5, GABRE, TMEM200A, KCNK2, ZFHX2, MMP3, CPS1, EDNRA, FBN1, BAALC, NEO1, AFF2, SGIP1, VCAN, CDK20, ADAMTS2, PLEKHH2, IL21R, ECM2, BEND6, PDZRN3, SLC13A4, ABCA8, MCTP2, ZNF415, LSP1, EPHB3, WDR97, COL11A2, CEBPD, CCBE1, ERFE, H4C8, PAPPA2, BOC, CHI3L1, H4C9, DSP, ZDHHC23, ACSS3, ATP2B3, PTGFR, ANKS1B, OLFML1, ARHGEF5, SESN3, FOXF2, PCOLCE, MR1, ENTPD1, FLRT2, ZKSCAN1, PDGFRB, STAMBPL1, ARID5B, COL10A1, SLC14A1, IFI6, MFGE8, SLC1A3, LOX, PKNOX2, CPQ, HGF, CTHRC1, ALDH3B1, PKIB, NR4A2, ACOX2, IDUA, SLC22A17, FGF5, CMKLR2, RASGEF1B, FOXD1, CPEB1, DNAH8, DNASE1, ANGPTL4, TGFBI, MYORG, NLRP10, CYP26B1, ZSWIM5, FLVCR2, CPM, DIPK1A, PENK, CFAP96, ATP8A1, WNT5B, CCDC200, PRRX1, PKD1, HAPLN3, NR2F2, FAP, FOS, DNAAF8, COL14A1, TMEM178B, ITM2C, ASAH1, NTNG2, THSD7A, H2BC12, PRSS53, ZNF469, ZNF862, MMP19, GALNT3, ST8SIA1, MRAP2, LRATD1, HSPA12A, ANKH, CCDC184, CAPN3, MAP1A, STEAP4, ZNF239, ENPP1, LAYN, ACAN, DACT1, DSEL, CA12, G0S2, FBLN2, MOXD1, GGT7, DNAJC6, FAM227A, ZNF404, JAG1, LDLRAD4, COLGALT2, IL18R1, EMILIN1, PARP8, MFAP3L, RANBP3L, FBLN5, APCDD1, SSPN, SERPING1, VIP, SMOC2, THBS2, VPS13C, PLVAP, SLC26A1, CYP27C1, CLEC3B, ABCA6, ZG16B, NXPH3, ST8SIA6, SLC6A9, RAMP2, PDE5A, HSPB6, B4GALNT1, ACACB, DOCK11, COMP, AKAP19, MAP9, LMCD1, DIXDC1, ZNF471, LGI3, ZNF558, EBF1, AKR1C3, SLC38A4, ARL10, CCN3, F8, PLCB4, KCNN3, MEGF10, CYP26A1, DNAH1, PAG1, SLC4A4, POPDC2, TPD52L1, TNFSF13B, ARHGAP20, MAF, LOXL3, NKAIN2, GAS1, PCDHB14, CD44, KBTBD11, HOXC10, ANGPTL1, FAM149A, GOLGA8A, ZNF571, SULF1, ALPK2, ADRA2A, APCDD1L, IL1RAPL1, SNED1, CNTNAP2, CCDC102B, ITGB4, SMARCD3, SPON2, FBLN1, MAB21L2, ADGRG6, ARSI, CLIC2, IL13RA2, BEX1, ZFP3, CBLB, ADAMTS5, RAPGEF4, SLC6A1, TSC22D3, GLIS1, MFAP4, TMEM132B, CACNB4, CXCL11, SERPINI1, TMOD2, ARHGEF4, OLFM2, ZFP14, SNAI2, TLL1, IRX5, LIF, ITGA11, MYOZ3, PTPN13, CORIN, ZFHX4, BBOF1, ZFY, ACP5, STC2, CLDN15, ANKRD37, ZNF780B, ZNF208, GPRC5C, KDM5D, SLC8A1, DSG2, PID1, CNN1, CMYA5, ARNT2, CRHBP, OSR1, C11orf96, KLRG1, NT5DC3, IKZF2, CYGB, ASIC3, LGALS3BP, SHISAL1, MMRN1, PI16, IL7, MFAP5, OMD, NPR3, MGP, FRZB, ENPEP, SAMD11, PHOSPHO1, UNC5C, PLXNA3, KIF26B, PABPC1L, RAMP1, AKR1C2, COL5A3, SCART1, DPY19L2, BMP1, DCLK1, SLC27A3, DNER, DLX5, CFAP44, IL1R1, ZNF135, ENTREP1, MATN2, LTBP1, SNTB1, LAG3, ST8SIA2, ARL4A, VGLL3, BTBD19, ANK1, CES1, PTK2B, RBP4, USP9Y, PTGS1, IGFBP3, HOXC6, DCN, SCN3B, SATB2, PCOLCE2, FMO3, HSPA1A, PPFIBP2, CLU, COXFA4L2, ALDH1L2, CD36, CCN4, SMPD3, EIF1AY, TBC1D8B, THRB, ZBTB16, TIMP3, XYLT1, SMIM14, FMOD, ZNF425, AKAP6, COL3A1, RRAGD, PPP1R14C, CDH11, APOE, PLXDC2, MAST3, SDC2, HOMER2, FAM167A, IL36R, RAB23, PODN, HSPB7, PCDHB13, ACKR4, TMEM182, SUGCT, NRG3, OLFML2A, KCNK15, DIRAS1, ISLR, IBSP, SEC31B, TMEM26, TNFRSF19, SYT12, H2BC5, FGF14, IRAG1, ZC3H12B, EPHA4, ANKRD35, ITGA7, MX2, NIM1K, KCTD12, CELSR1, LUM, PTN, CCDC180, SLC5A3, PPP1R3C, TOM1L1, EGR2, SLC40A1, CSAD, GREM1, SLC22A15, FZD7, MOK, OLFM1, HSF4, SYTL2, AOC2, HECTD2, SNAP91, CCL26, C7, ZNF577, TENM2, PARM1, PLCE1, FGF1, ARRDC2, SORT1, MAP3K5, TRPV2, HMCN1, PLEKHA2, SERPINE2, CDKL5, PPARG, NPIPB15, CARF, CYP1A1, RERG, SYN2, SLC30A3, SELENOP, LAMA2, CDK5RAP3, ZNF585B, TNFRSF11B, ZNF607, KIAA1755, LPAR1, LRP1, ADAMTS18, OLFML3, RTL5, MEIS3, COL6A2, COL21A1, PALLD, ZNF793, BAIAP2L2, SMIM3, CKB, HR, STAT1, NHS, FAS, ANGPT1, SSC5D, STAT2, CPNE7, DTX4, INHBA, ZNF585A, TFPI, ABCA9, PAQR5, NDRG4, OLFML2B, LZTS1, ADAMTS15, VCAM1, LOXL1, UST, LURAP1L, GDF3, LRP11, AGT, DDX3Y, PROX2, B3GNT9, ZIK1, CD4, AOX1, SMAD6, SPTLC3, LMBRD2, PLEKHG2, LMOD1, TRIM61, ITGA1, SOX5, ZNF81, PAMR1, CCDC154, EYA1, PCDHB3, ITGA8, TMEM119, ZNF439, KLF8, TNC, FAM110B, IGDCC4, HCN2, ADAMTS12, C1QTNF1, PTPRQ, CDC50B, TTC21A, ATL1, CH25H, WNT5A, AK5, COL6A3, GPNMB, SHOX2, LDB3, SLC12A8, PLXNB3, NFAT5, RUNX3, HOXC8, TRPC6, FGF7, ANKRD55, ADAMTS10, PLPPR4, TTYH1, CCL14, STMN3, SCUBE3, ELN, ZNF891, CPED1, DLL1, FAT1, BICC1, NPR1, SLC30A4, TNR, TXNIP, NPTXR, ID2, IRS1, PRKG1, RNASEL, PDGFRA, KIAA1217, AKR1C1, KBTBD7, CATSPERT, EFS, GXYLT2, MROH6, LMO7, EPHA3, GEM, TIMP1, ADAMTS13, PRG4, ALPL, CCDC68, MS4A2, OSMR, FAM180A, SPEG, TRANK1, CAMK1D, NOTCH3, PLEKHA4, PTGDS, CSPG4, SIX1, COL6A1, IRX2, ZFP36, EPHB6, RAB3IL1, EGR3, KCNMB1, SLC39A6, PTGIS, KLHDC1, AEBP1, ESR1, GRIK2, ZNF248, MCOLN3, TEAD3, CXXC5, DAAM2, PSD4, STEAP2, ADRA1B, TGFA, MOCOS, CYBRD1, DLX2, CEBPB, COL1A2, MCTP1, CEMIP, CRLF1, CDON, NRXN2, RPS4Y1, ACOT4, GSDMB, SACK1H, FHDC1, HS3ST3B1, EPDR1, LRP4, GLT8D2, HTR7, VLDLR, TENM4, ADAMTSL4, DNAH7, CXCL12, DOK6, EYA2, MAFB, KLF4, CREB3L1, SPON1, ANKRD34A, GLI2, AGTR1, SMAD9, PCDH18, PLA1A, CMKLR1, SYNPO2, C1R, GOLGA8N, KCNC3, WDFY2, NFIX, EN1, C5orf46, FAM13B, NCAM1, IGIP, AFF1, ITGB2, ECM1, FAT4, FMN2, SLC4A3, COL16A1, GRIA3, BARX1, IGSF9B, H3C6, CNTN3, LIN7A, SORBS1, TMEM100, TRPV1, SOCS3, CCDC80, DYNC2H1, BMP8A, ZFP36L1, AZIN2, SYNGAP1, CLTCL1, NPAS1, NFASC, MS4A6A, FOSB, TMEM198, GLIS3, KCNE4, JAK3, HTR2B, BTK, FGFR2, GPM6B, CCDC8, OSBPL6, DMKN, ACSM1, PARP15, ZNF454, TSNAXIP1, MACROH2A2, HOXC4, ADAM12, NUPR1, CRYAB, IRS2, SCIN, ZNF284, CD74, SLC6A15, PTGS2, MUC1, NDNF, DIO2, ITGBL1, L3MBTL1, PKHD1L1, STK17B, SYNC, RTN4RL1, MYL9, SMAD7, PPFIA2, IQCN, ADM2, THNSL2, PEG3, VSTM4, CFAP300, AHDC1, PFKFB2, CCN6, FOXS1, SLC9A9, CLMP, SLC6A6, PTPN3, TIMP4, PCDHB16, SELPLG, SYPL2, PCDH7, ADAM22, ZNF69, ENPP2, USP6, GARIN1A, PLEKHB1, SERPINF1, TWIST1, SETD6, RIPK4, SLCO2A1, FCRLA, TRO, TBC1D3, FNDC1, RNF150, MDGA1, ADPRHL1, CYP7B1, CLCF1, TGFB3, LRRC15, FHOD3, C5AR1, C6orf132, TMEM144, LYST, ABI3BP, DOP1A, SH3PXD2A, VASN, SPARCL1, COL15A1, CAMK2D, ABCA13, ZNF334, HHIPL1, ADAMTSL5, SCRG1, CDKN2B, PLPP3, ATOH8, SVEP1, SEMA3C, KCNG1, TBX15, ARRDC4, KCNN4, MYPN, PRELP, TG, SCG2, APBB3, PROS1, EPG5, GPC6, SIGLEC15, TYMP, SEMA5A, EGR1, GYPE, WHRN, ABCC3, MYLK4, H2BC21, GPX3, C2CD4A, PLXNA4, HAS1, AMY2B, NTRK2, ABCC9, ZNF154, KCNIP2, ITIH5, PITX1, MMP24, ZDHHC15, PRR16, CDC14B, ZKSCAN3, MYO7B, COL7A1, ZEB2, MN1, NBEAL1, ACTA2, AK4, MYO15B, PRSS35, TMTC1, CELSR3, TLCD4, SLC2A13, TMEM37, RAB3C, C1S, GALNT5, ISM1, PAPPA, FLG, LAMA1, SSTR5, ZNF385D, PNPLA7, ENPP5, IFITM10, GHR, CYP4V2, LRRC2, EFHD1, GFRA1, MAL2, CTSK, SLC23A3, STAT4, KRTAP1-5, CDK15, C5AR2, LNPK, LEPR, FAM167B, PLAC9, SHANK2, SUSD2, ZNF594, POSTN, CYTH3, NPIPB11, VIT, MTCL1, FCN3, MLPH, GRAMD2B, WFDC1, RAB27B, RHOU, ANK2, RAD52, KCNQ5, BMPR1A, NMNAT2, PRCD, BEST1

Column: 12964_2025_2096_MOESM5_ESM.xlsx-direct_vs_control_down-Unnamed_0
Genes (449): CCND1, HOPX, ITGA6, FAM107B, PA2G4, KITLG, DLGAP5, SCN5A, CKS1B, CDKN3, TRIP13, MPP4, STMN1, HES2, COL13A1, MEF2C, TOX2, CENPH, MAP3K7CL, TEF, MTSS1, KRT7, VAV3, TMEM71, DNAH11, SELE, NR5A2, CDCA2, TUBA1C, RND1, RPS6KL1, MYOZ2, UCP2, MED30, ARHGAP24, TAGLN2, RNF19A, TUBA1B, CLIC5, MCM5, TMSB15A, IGSF23, GPX1, RP1L1, SIPA1L2, DGKD, CDK1, RPS24, HMGB1, SPAG5, GMFG, ANXA3, FDPS, CEP55, FSD1, MSR1, PLAC8, RPIA, CYTL1, SPMIP8, UBE2S, FAM107A, IPMK, PNMA2, NLRP3, ANKRD33B, TOX, ATF3, ETV5, MAD2L1, GSDMC, KIF19, RIN2, SYT1, MMAB, IL27RA, KIF22, CCNB1, RRM2, KIF11, PRR11, FSTL5, DCTPP1, RPL7, UBE2C, KIT, HMGN2, NCKAP5, HMGA2, ARHGAP25, RASGRP3, STK32B, FEN1, SACK1D, SPAAR, PRKAR2B, FGF16, RASGEF1A, PTP4A3, DEPP1, PRND, FLT1, RPS3A, FBL, PBK, LOC400499, CCL20, KISS1, GPR4, NES, PLEKHG1, CMTM7, EHD3, HMGA1, ESM1, STAP2, MARCHF4, CREB5, RPL39L, CCNB1IP1, KIAA0040, CDCA7L, OSGIN1, LGALS1, VSIG1, AURKB, FJX1, NUF2, SPC25, EPHA7, DTD1, DLL4, ATP1B1, RPS15A, ZWINT, CDC25C, KCNN2, NMT2, NINJ1, CDC14A, CENPW, UBALD2, FAM24B, ELOVL6, GNG7, CFAP57, PCDH12, NEDD4L, TTYH2, TNFSF4, CITED4, MMP10, TMEM156, KRT15, ODC1, TTK, TMEM256, SEMA3D, SAMSN1, POU2F2, CXCR4, CHST1, DLGAP1, KIF4A, UBE2J1, RGS7, HJURP, EHD4, FDXR, AUNIP, MTFR2, PTGIR, ZNF620, TAF7L, DKK1, ASF1B, SNRPG, HSD17B8, MGARP, RGS5, CLDN11, CASZ1, SEMA6B, GINS2, SLC25A5, BUB1, AFAP1L1, CD40, EBP, MAMDC2, IL4I1, CIDEA, CADM3, TDRKH, BUB1B, GPIHBP1, CCNA1, NDUFAF8, FDFT1, ABCG2, TXNRD1, CENPM, RASSF4, DIAPH3, AURKA, NCAPH, PIR, APLN, SP6, KIF20A, MND1, VRK1, RGS20, ADRB2, TMEM88, PLAU, MAFF, CALHM4, EVI2B, HMGCS1, PSTPIP2, ADGRG1, GMNN, CDC45, ADGRF5, RARB, NRARP, NPM1, MPZ, TRIM7, KRT80, GDF15, GBX2, DHRS3, RPL21, SLITRK5, FERMT3, FGFR4, CD200, MRPL23, CDCA7, CXCL8, KIF2C, RPS20, KRT19, CXCL1, CAMK2B, ETV1, NQO1, NFE2L3, DUSP8, NOG, CISD1, CDCA8, RGS10, GAL, STC1, SELENOW, CCNG1, SMS, TK1, NEK2, NLRP12, TMEM97, SCARB1, CYP4X1, TNFRSF10C, ELAPOR1, DAPK2, TPX2, NR1D2, RFLNB, TSTD1, CD55, TNFSF18, DEPDC1, PALD1, ZNF267, PKP2, STX11, DBF4, RNF122, CDC25A, GPR3, H2AC20, TYMS, DRC1, PFDN1, MGST2, CKS2, DDIT4L, DIPK2B, CLDN5, AKAP12, PLA2G4C, ARHGAP18, ADRB1, CDC20B, TMEM160, CDC6, CENPA, CXCL3, PCNA, ETV4, INSYN2B, CMPK2, MEST, RPL26, MMP1, F2RL1, BMP2, ZC3H12C, CCNB2, EBNA1BP2, HBEGF, CLMB, NDC80, OCIAD2, DEPDC1B, CENPV, GPSM3, SCGB3A1, CMSS1, OGFRL1, MYBL2, SULF2, HMMR, HASPIN, CCNA2, BCL6B, HMGB2, HMGB3, TRIB1, SAPCD2, DUSP23, VASH1, RBM24, EIF2B2, CNKSR3, KIF15, PFDN4, SNRPE, BIRC5, SAT1, FILIP1L, RPS4X, TMEM178A, PSRC1, SULT1C4, MYCN, BNC1, P2RY2, ZNF367, MYEOV, SEMA3A, PCLAF, KIF17, SYK, ACAT2, KCNAB1, ARHGDIG, GIPC3, POLR3G, SPRY4, UBE2T, RPS6, PM20D2, ANKRD18B, PIK3CG, MCAM, GGH, FMNL1, C1QBP, CYFIP2, CHRNA1, N4BP3, DBI, PDE6G, PTTG1, RMI2, TLNRD1, SDC1, HPDL, CREG2, INHBB, SKA1, PCBD1, PLAUR, GPRC5A, HSD17B7, FOXF1, ADTRP, CCDC190, CHAC2, MLLT11, SYNGR3, CDC20, RIPK2, ARHGAP11A, HCLS1, DAW1, FKBP1B, PDE7B, PIMREG, TMEM154, FOSL1, RPL9, FAM89A, CENPU, LXN, PLK1, RSPO3, BCAN, HES6, LTB, PRDM1, OIP5, VAT1L, NCAPG, PLK4, RPS3, SERPIND1, LMNB1, ATF4, C1orf54, MGAT5B, PNP, CACNG6, XIRP2, PLEK2, LEFTY2, TUBB4B, ANKRD1, IL1A, SPC24, SNRPF, PLA2G3, EPS8L1, MRPL17, RPS7, FADS2, IL32, POLE2, FABP4, CETP, PGF, TMC8, H2AZ1, CCL2

Column: 12964_2025_2096_MOESM6_ESM.xlsx-indirect_vs_control_up-Unnamed_0
Genes (70): CDK1, AURKB, SKA3, SPAG5, PTTG1, KRTAP1-1, KIF11, BUB1, INSC, TACC3, SAPCD2, IQGAP3, CDKN3, CIT, SACK1D, IL7R, BIRC5, CPA4, IL21R, CDCA8, APOBEC3B, HMMR, PBK, SAMD11, ASPM, KNL1, CENPM, MKI67, CCNB1, SMOX, PAMR1, NUF2, NEK2, SYT12, TROAP, SHCBP1, CDCA3, CENPE, HHIP, GTSE1, CENPF, TRIP13, UBE2C, CCNB2, CDC20, PLK1, DLGAP5, CAMK2N1, TFPI2, PRR11, TOP2A, SPC25, KIF20A, MT2A, NCAPG, KIF20B, CSGALNACT1, KIF4A, HMGA1, MYPN, NDC80, AURKA, PIMREG, CDC25C, BDKRB2, DEPDC1, CEP55, KIF2C, BUB1B, ANLN

Column: 12964_2025_2096_MOESM6_ESM.xlsx-indirect_vs_control_down-Unnamed_0
Genes (36): APOB, NTRK2, PDGFD, MMP7, ARHGAP28, SULF2, CDKN1C, PTGS2, ANGPTL1, SPON1, NPR1, SAA1, LSAMP, ITGB8, SCG2, EDNRB, HS3ST2, SECTM1, MAMDC2, SCARA5, ADAMTS9, DCDC1, PLXNA4, FOS, SLC7A11, JPH2, SMOC2, EGR2, RAP2A, TRMT9B, JAM2, COMP, HAS2, APCDD1, TMEM119, CNN1

Column: 12964_2025_2096_MOESM7_ESM.xlsx-direct_vs_control_up-Unnamed_0
Genes (67): ALDH4A1, SYNC, ATP11B, F5, LGALS3, SOD2, ATP2B1, AKR1C3, MYL9, LMO7, ASAH1, SERPINB2, GALM, ITIH4, GLRX, MME, NDRG4, CLU, FTL, NDRG1, POSTN, AHNAK, COL1A2, FYCO1, ANPEP, UGDH, AHSG, SCARB2, MFGE8, LRP1, LAMP1, GC, FLNA, PCK2, ITIH2, TAGLN, FKBP9, ATP6V0A1, FTH1, SLC44A1, PC, ENTPD1, STAT1, PLPP3, TIMP1, BAG2, CD63, EPS8, KCTD12, C4A, C3, FBN1, LCMT1, CD44, CAMK2D, ACTA2, PIEZO1, PALLD, ZNF22, COL6A1, A2M, MVP, PRRC2B, CAPG, COL1A1, NCSTN, GAA

Column: 12964_2025_2096_MOESM7_ESM.xlsx-direct_vs_control_down-Unnamed_0
Genes (35): RPL12, RPS9, CCN1, LAMA4, EEF1A2, HMGCS1, PRSS23, RPS15A, TYMS, HHIP, CYB5B, THBS1, TOMM22, H4C9, ACAT2, H2BC5, EMG1, CCN2, MCAM, RPS26, DDX21, TINAGL1, LOXL2, RPS13, KPNA2, DHFR, H2AC13, MRTO4, MMRN2, H2BC3, FDFT1, MMP1, SERPINE1, CDK1, HTRA1
